Paper: PMC11402214
Gene lists read by software from the paper's tables and supplementary files (Rummagene). Names were converted to human gene symbols, whatever the organism studied; row order is not kept.

Column: mmc1.pdf-0-Transcription_factor
Genes (21): E2F7 ELK4 ERF ERG ETS1 ETS2 ETV2 ETV3 FEV FLI1 HES7 HOXB5 PAX5 PLAGL2 POU6F2 RUNX1 RUNX2 TBX19 TBXT TFDP1 YY2
